Paper: PMC5882876
Source: Rummagene, which extracts columns of genes from supplementary tables. Genes are given as human symbols even where the study used another organism, and not in the table's order.

Column: 41598_2018_Article_23584.nxml--Gene
Genes (9): SERP1, CEMIP2, CDYL, ASIC2, SGCZ, TMEM170A, SLC25A37, CCDC7, CFDP1
